Source: Rummagene, which extracts columns of genes from supplementary tables. Genes are given as human symbols even where the study used another organism, and not in the table's order.

Genes (7): C3 C6 C9 C2 C5 C4A C7
Column: mmc2.xlsx-C_genome-LG; mmc5.xlsx-C_genome-LG; mmc8.xlsx-BLAST_checks_non-collinear-Unnamed_7
Caption: Supplementary Material

Paper: PMC4510050
